Source: Rummagene, which extracts columns of genes from supplementary tables. Genes are given as human symbols even where the study used another organism, and not in the table's order.

Genes (15): CXCL10, CXCL13, IL31, IL9, IL10, IL6, IL1B, CXCL9, CRP, IL4, IL13, IL18, IL17A, IL2, CCL2
Column: ijms-23-11740.nxml--Mediator_Abbreviation
Caption: characterized by the release of cytokines, including interleukins, interferons, chemokines, and other mediators (see **Table 1**)  Common biomarkers affected during cytokine storm. BLC, B-lymphocyte chemoattractant; CCL, chemokine ligand; CRP, C-reactive protein; CXCL, CXC motif chemokine ligand; IL, interleukin; IP-10, IFN-gamma-inducible protein 10; MCP-1, monocyte chemoattractant protein-1; MIG, monokine induced by IFN-gamma; MIP-1, macrophage inflammatory protein 1; NK cell, natural killer cell; Teff cell, effector T cell; TH cell, T helper cell; Treg cell, regulatory T cellCytokinesIL-1IL-2IL-4IL-6IL-9IL-10IL-12IL-13IL-17IL-18IL-31IL-33Type I InterferonInterferon-γ(Type II IFN)Lymphotoxin αTGF-βTumor necrosis factorChemokinesMCP-1MIP-1αMIP-1βIL-8MIGIP-10BLCPlasma proteinsCRPComplement

Paper: PMC9570384
